Source: Rummagene, which extracts columns of genes from supplementary tables. Genes are given as human symbols even where the study used another organism, and not in the table's order.

Genes (10): F3 F8 F12 F2 F5 F11 ATP5PF F10 F7 F9
Column: pone.0118625.s046.docx-0-
Caption: HVS-I from haplogroups J and T alone (Fig. 2). The 17 whole-mtDNA founders identified (**S8 Table**)  Founder lineages identified when using a f1 criterion from Near East, Iran and Pakistan to Arabian Peninsula, based on whole-mtDNA JT sequences.(DOCX)  Click here for additional data file

Paper: PMC4349752
